Paper: PMC5900566
Gene lists read by software from the paper's tables and supplementary files (Rummagene). Names were converted to human gene symbols, whatever the organism studied; row order is not kept.

Column: supp_063313.117_Supplemental_Table_1.xlsx-Common_genes-Gene_names
Caption: Supplemental Material
Genes (1229): MKI67 EGFR IRGQ SERPINA5 GPI GPC4 SEC24D MYL6 MGST1 HSD11B2 TUFM NCOR2 APBA3 ATP11B SYVN1 PRKCSH ELOVL2 TRIM28 IFITM1 AFP B2M SLC19A2 SCPEP1 RIOX2 SSR4 RPL9 ATP5F1B STT3A RPL6 CHPF SLC39A14 NEK6 FZD5 TMEM41B JAG1 ECE1 NECTIN2 TMEM97 SMTN TNFRSF12A TNPO2 ASGR1 TM2D3 SCAMP2 ATP1B3 PCK2 PCGF3 LRPPRC DNAJC3 EPHB4 HSD17B2 GBA1 GCN1 COX7C ATF6B SQSTM1 CLDN1 C4A SERINC2 TNFRSF10B EPCAM SYNGR2 TMEM106B EEIG1 HP SLC16A13 RRAGC TRIO GGH KMT2A LRP4 CHD3 SNX14 DROSHA CYB5R1 NUCKS1 SSH1 ANXA4 PTRH2 RTN4 KNG1 DEGS1 MAGED4 SDC4 TOP6BL POGLUT3 CLN3 PCF11 SUMF2 VKORC1L1 THBS2 REEP4 RCBTB2 LAMP2 PGD GPR108 KDM1A POGLUT2 ALG5 SYT11 TUBB TAPBP ZNF675 DGCR2 AGGF1 DDOST TMF1 RRP9 NPTN APP SERPINA7 IGF2R STYXL1 TMSB10 FAF1 SQLE GPC6 REPS2 SELENOS TM4SF5 GNAS HNRNPK SUPT7L TTLL12 GREB1 RNF157 NDUFC2-KCTD14 CCL20 CTTN TMED7 FTL SLC39A3 AP3B1 MFAP3 GOLPH3 TM9SF1 DSG2 MANF TMEM87B SLC35A2 RPS12 PTTG1IP PTGFRN LRP1 LRP8 SETD1A MAP4K5 OCLN KRTCAP2 POC1B-GALNT4 ELMOD2 PLOD2 LMLN CPVL LAMB2 LRP10 EPHX1 KDELR3 PCMT1 HMGCR LAMB1 KIF1B SERPINI1 TMBIM1 DDB1 TMEM165 EIF3B FGFR3 LTBP2 CTSH GPC5 PFN1 TRAM1 GHDC DHRS7 LRP11 ATP1A1 RPS19 C2 CCT6A OCIAD1 CD164 SLC4A2 RTN3 PSEN1 UGT2B28 SLC12A2 IKZF4 ONECUT2 DHCR7 LMAN1 PZP ZNF678 MBOAT7 CEACAM1 PPTC7 MAP2K7 TMT1B GTF3C1 TP53I13 DDT HNRNPH3 SLC39A1 MAN2B1 TMEM33 DHCR24 NIF3L1 LCN2 CCN2 DHRS7B ERAP1 MEX3C SOAT1 PON3 SRSF3 FGL1 IER3 YIPF3 RBP4 PLBD2 ABCC2 GLMP SREBF1 RPL28 M6PR RCN2 ZNF485 AGPAT3 AIF1L ERMP1 NOP56 FAM107B RAC1 CCDC47 CXCL8 DHX40 TMEM120B FUS LOXL4 HSD17B11 F5 GAPDH ALDH1A1 SPTLC1 SPON2 TMEM209 TOR4A CANX PCSK6 GJB1 H2AZ1 TOR3A PPIAL4F ATP2C1 DAAM1 CDH1 COPG1 PAM ALG12 APOE USP53 UGGT2 TSPAN13 ATG9A ATAD1 RPS21 ENO1 DAD1 SLC25A5 ALB ATP13A3 CTSA OTUD7B MANSC1 TTC8 ZBED4 RPL19 PTPRK SKA3 HLA-B PPME1 CLTC HEXB L1CAM ATP13A1 C1GALT1C1 RNF128 FAT1 EEF1D DNAJB11 GLCCI1 RAI1 TM2D2 NCR3LG1 ALG1 SLC27A2 GPC3 SLC38A1 ABHD2 HSD17B4 NFE2L1 LAPTM4A TMEM98 TOMM20 KATNIP VPS13B TECR TTC17 PCBP1 RARRES2 TMX2 ATP11A TSPAN8 TMBIM4 RPL3 RPL37 ATP6V0C SARAF PSEN2 APMAP PCSK9 EBPL OLFML3 LMAN2 GXYLT1 RER1 FGFR4 C4BPA CLTRN MUC13 POGK RPS11 COMT CDC50A RFX3 ACSL3 SF3B3 CD68 KRT19 ITGA1 CSF1 IFNGR1 STT3B SAR1B RELCH SORT1 C4BPB NACC1 COX6A1 ARIH1 SPTBN1 MDH1 ABL2 TMED9 RPS5 TBC1D17 ACBD3 PPIB SUN2 TMEM132A PERP NUP210 LAMB3 LRPAP1 PLPP3 MESD UBAC2 C6 ABCB4 MAN2B2 PDXK SMOC1 WDR1 MEP1A ERO1A IL17RA NME1-NME2 XIAP CTSS EIF5AL1 SNX12 SLC15A4 TTYH3 THBS1 CLPTM1L CLIC1 MIA2 CEMIP2 RFX2 TPP1 AMBP CAVIN1 NPEPPS SMO RABAC1 APLP2 ZC3H18 IGFBP3 SLC6A6 RPL7A ASAH1 YBX3 INHBE ZFHX3 SERINC3 C1S NRP1 PRXL2A MYD88 MYADM TMEM184A ERP29 DAB2IP SREBF2 PIGU LBR AGR2 SCAMP4 CALU FAM193B TMEM248 JUP NPC2 CERS2 ARID3A TAP2 ITM2C SLC29A2 RPN1 RPS27 HSD17B12 APOM B4GALT1 SLC22A9 LAMP1 QSOX2 DPAGT1 CASTOR2 GANAB RPL31 NAT8 GPER1 DNAJC1 EMC1 PLCG2 DYNC1H1 ANPEP SERPINA1 ABCA3 LRG1 GLA EBP CTSB TMCO1 SLC2A2 CKAP4 FAABTP NAGLU SELENOP STEAP1B UGGT1 LTBR CFL1 NCLN RAB12 FITM2 DAGLB CPE SDC1 SELENOF MPZL1 POTEE COASY PRCP CAPN1 PPP1R9B SRPRA CCDC85C CTSV PROM1 SLC66A1 SDF2L1 ACSL4 HAUS7 HCCS SERPINA3 CD276 CBX4 GRINA HLA-A STC2 RRBP1 PPP6R1 TGFB1 INTS10 ANLN NPM1 NDUFC2 F7 PPIAL4C SPPL2A NFATC2IP SLC2A4RG LEMD2 DAG1 FKBP14 SMAD4 CERS6 GUSB PPIAL4D CEBPA PGPEP1 HLA-C HNRNPA2B1 CDC42EP1 UGT2B7 RPLP1 NOMO2 SBNO2 PLXNB2 PGRMC2 TXNDC12 FAF2 MTTP HINT3 CST3 TSPAN6 TMEM109 KIF1C VPS13C SEC23IP EPPK1 NPC1 NUCLEOLIN POLR2B HPN ASPNAT TMEM117 LYZ RPL23A CPT1A MKRN1 ATP6V0B TSPAN4 GJC1 BRAP SLC6A14 AREG MGAT2 RPL4 MIF TXNDC16 PBXIP1 STOM ZNF281 CTSC COX4I1 CTNNB1 ALDH18A1 SCD GRK2 CNNM3 ABHD3 PSAP SPINT1 VTN GLG1 ATP5F1A PIGT SLC2A8 TNFRSF10A EEF2 PLOD3 CARM1 SLC35B1 ADAM9 PIGS PUM2 SCARB2 VOPP1 TIMP2 COPA LRP5 CPD ST3GAL2 ENTPD5 REEP5 SF3B2 TMBIM6 ARAF KDELR2 GLB1 SPCS2 SPNS1 TTR SNRPD2 YIF1A FKBP9 EPHA1 FASN PDIA4 ST14 AHSG DKK1 PKM MYORG KLHL7 ATP1B1 RPLP2 PPIAL4A WNT2B PROC MEST MRE11 CLMN PDS5A PIGG TMED3 P4HA2 SLC1A4 ITGB5 SNRPB F11R CFB SYPL1 TFRC COCH SIPA1L3 LHFPL2 LIPC EPM2AIP1 ATP6AP2 GSN HACL2 ABCC3 PVR OS9 SLC19A1 RNF149 NT5E TCF12 SLC40A1 PC PPIAL4G UBE2M HACD3 IGF1R APOC1 ORM2 RNASET2 MRPL32 CRELD2 CLSTN1 LARS1 ERBB3 PON2 PUS3 RPS16 STARD9 ADRA2C PSMA2 ELOVL1 C3 FUCA2 ATP2B2 ASPH RPL37A PPP1R7 SGPP1 PDIA3 GOLIM4 SCARF2 MGAT4B UBE2S MMP14 C5orf15 UBC ANKS1A RETSAT BCAP31 PLOD1 FLRT3 KRT8 CCDC9B AGRN MEGF8 TMEM123 CD74 NCEH1 TMEM59 LMTK2 SLC38A2 COXFA4 BLOC1S5 YRDC SLC75A1 PGRMC1 ABCB1 SEC63 YY1 TM9SF4 SEC11A ALCAM SLC16A3 MARK4 HM13 TMEM185A HSPA13 TSPAN15 NOTCH1 SERPINH1 NIPAL2 COL18A1 ANGPTL8 RDH10 FKBP2 DPY19L1 APOB GC EPHA2 HNRNPA1 SERPINF1 NEU1 SCAMP3 ITIH2 NCSTN NOMO3 TPM3 IL6ST DNAJC10 NEMP1 ADAM10 PABPC1 FIGN TOMM70 FDPS YIPF2 SLC5A6 HK2 DLD SRRM2 TMEM45B MCAM STEAP1 LOX F2 PCNX1 ATG7 CASK MCC EIF4A1 RPL41 AKAP1 ANKS3 TMEM161A SLC33A1 MKLN1 P3H1 GATD3 SLC20A1 BCAM MEX3D POTEM CHD7 UGT2B11 DPP3 CCR6 EMC7 SPTAN1 SLC17A5 LMF2 CAPNS1 CAPZB CP ROBO1 ACTB ITGA6 RPL27A RNASEK H6PD TCIRG1 TRIP10 NUCB1 SSR2 CPN1 GOLGA2 LAMA5 STIM2 TMED7-TICAM2 MYRF CLPTM1 ESYT1 HSPG2 SEC61A1 MARCHF6 FLVCR1 PTCD3 APOH SERF2 SLC44A1 CTSZ TUBA1B PARL GM2A CCT3 UBXN8 CTSD UBIAD1 SLC38A9 TMEM101 SLC12A7 SLC2A1 MGST2 UNC93B1 FTH1 TMTC3 NARS1 PCSK5 GNS BPNT2 LGR5 VWA1 CD46 TM4SF4 CLEC2D ITGB1 DHX36 CYBA CD59 H1-2 GSPT1 ARL6IP1 TMED5 COPE FOXA1 APOC2 CLGN CTBP1 RANBP9 SURF4 NAIP CHST12 MMP15 XPO7 FBLN1 ANXA2 CTHRC1 EIF2B4 VKORC1 FRAS1 GALNT1 LDLR GRN TOMM7 ILF3 NDUFA1 ACTN4 ANP32B CA9 GALNT2 XBP1 IFITM2 HNRNPU SLC7A1 CALR MINPP1 MOGS SLC3A2 TPX2 NR2F6 MAN1B1 TMX1 PARN ALG3 AMN MLEC MARCKS JTB CFI IGSF8 EPB41L4B NOMO1 EIF4G1 RPL36 F10 NME2 CCN1 ZNF318 HLA-F PIEZO1 ITGB4 H1-4 PAICS CTC1 TMT1A FUCA1 WFS1 TSPAN7 TXNDC5 EMC4 SERINC5 TBX3 HINT1 SERPINA6 CXADR C1R SSR3 SLC39A7 TM9SF2 PAQR8 CX3CL1 MCM7 SLC16A1 CEPT1 SLC1A5 ASGR2 GPAT3 ERP44 MSMO1 MYO9B FLNA UGT2A3 EEF1A1 RELN SYS1 LIPA SLC7A5 HNRNPUL2 SRXN1 ARMH3 BCR FGA TSPAN3 RPS26 C6orf89 IFITM3 STX5 MET TXN GPAT4 MYDGF FUBP3 BMP2K GPAA1 HS2ST1 HSP90AA1 RPL32 SAA2-SAA4 TNRC18 PGC HKDC1 HSPA8 CCNYL1 EMC3 UBA1 SDF2 FRRS1 KDELR1 HSP90AB1 PHB1 FGB PPP4R1 VCP SLC39A10 ACP2 C2CD5 SLC9D1 MAFK MDK ZNF398 TTC21B VIM KRT80 DDTL SLC60A2 ATP2A2 LAPTM4B HNRNPL TMED4 CLCC1 P4HB PLSCR3 SLC7A2 CNNM1 RPL17 ARID1B LMBRD1 PCYOX1 ODR4 KRT18 A2M CRAT ZNF503 PLD3 HDGFL2 RPS18 YWHAE CCPG1 CNIH1 RPS2 HLA-E ZMPSTE24 NUDT9 DSC2 HSPD1 MPZL2 IFI30 MAPRE1 SLC11A2 SLC6A11 AMFR AUP1 PRKDC SLCO4C1 UBR4 SBF1 RDH11 CMTM4 STK40 COLGALT1 WIPF2 ADIPOR2 ITM2B TM9SF3 ST6GAL1 ICAM1 SDF4 ACTN1 SCARA3 TF HSP90B1 CLCN7 ELOVL5 PRDX4 GNB1 PHKB MTDH RCN1 BSG TGFBI GAA SLC38A10 H2AC18 SSR1 NAA38 SZT2 ERBB2 SLC12A9 ZNF787 FGG P4HA1 CD151 GGCX CREG1 APOA2 SERPIND1 TOR1B RAB5B NAA50 TPT1 MRPL54 SC5D HOXD1 PIGO SCAF1 PTMA PTMS FADS1 PROS1 EFNA1 ERGIC3 CHID1 SIL1 EEF1G TFPI LGMN VLDLR SDC2 RPS10 GALNT3 PNPLA6 ERLIN1 NONO SLC52A2 TUBA1C LMNB2 POFUT1 TGOLN2 CD320 PPIA AZGP1 HSPA5 MZT2B ORM1 RPL8 EIF5A SLC29A1 GDF15 TNFRSF10D CLSTN3 TMED10 AQP3 AGT CFH UGT2B10 COL9A3 RPN2 LSR TMEM259 NRCAM SLC67A1 C4B RPS20 KIAA2013 B3GNT3 SEC62 DCTN1 SUZ12 ALG8 SEMA3A DDR1 ATP6V0E1 MPDU1 CLIC4 FRA10AC1 PALM2AKAP2 FN1 CPQ HSPB1 CD47 PLEC HYOU1 MAN1A1 ALDOA SCARB1 PTPRF SERINC1 RPS4X PPP4C NID1 UNC93A CHPF2 TMEM43 KHSRP TMEM63A NPC1L1 HCAR3 ARHGAP35 TPI1 SELENOI PDIA5 TCHP CLDN12 H2AC11 NDUFA13 ERH NFE2L3 INSR CYP27A1 SLC7A9 RPS29 CLDN4 PDIA6 ENPP1 LRP6 SRPRB ACTG1 PGP HAUS6 RPL13A SOD2 FURIN NAGPA MSLN FLNB SLC35B2 ATP6V0A1 ENPP2 ATRN CBFA2T2 DDRGK1 CRYZ SEC11C PPT1 ATP2B1 RPS3A B4GAT1 WNK2 LSM4 JUND SERPINA4 IL17RB MAGT1 SLC37A4 MYL12A SOX4 ABCC4 ITGA2 NT5C3A CD99 H2AC19 ITGAV DHRS3 POR SEL1L SLC43A1 LGALS3BP ATP5MC3 VMP1 MASP1 BTBD7 CYP51A1 ATP6AP1 SKI NOL8 CDK6 UGT2B4 DPP4 FRYL RPL10 LTBP3 TMED2 DSP HNRNPA3 SLC43A3 RPS27A PATL1 LAMC1 HEXA
